Gene lists read by software from the paper's tables and supplementary files (Rummagene). Names were converted to human gene symbols, whatever the organism studied; row order is not kept.

Genes (71): HLA-DQA1 PVR TIGIT HNRNPF ICOSLG PPP1CB CPSF6 CD226 WDR33 KIR2DL3 CD40 HLA-A ICOS CSTF3 CPSF7 TNFSF9 CPSF4L CSTF2 CPSF2 PPP1CA LGALS9 FIP1L1 SIRPA HLA-C HLA-B RBBP6 CPEB1 TNFSF18 CELF2 SIGLEC15 NUDT21 ELAVL1 BTN2A1 TDO2 CPSF1 CPSF3 CTLA4 KIR3DL2 CSTF1 CD47 IDO1 HLA-DRA TNFSF14 HAVCR2 HLA-F KIR2DL1 SRSF7 CPSF4 CD160 CD24 PDCD1 CD209 CD276 PDCD1LG2 BTLA HLA-DMB TNFRSF18 HNRNPC CD86 HLA-DQB1 TNFRSF14 PABPN1 CEACAM1 CD40LG CD96 HLA-DPB1 SNRNP70 CD28 LAG3 SNRPA PTBP1
Column: 12885_2022_10103_MOESM4_ESM.docx-0-Supplementary_Table_3_The_abbreviations_of_multiple_cancer_types_alternative_polyadenylation_regulators_and_immune-related_checkpoints_in_this_study
Caption: control were downloaded from the Genotype Tissue Expression dataset (GTEx; http://commonfund.nih.gov/GTEx/). Two microarray datasets GSE1**3**  Additional file 4: Supplementary Table 3. The abbreviations of cancer types, alternative polyadenylation regulators and immune-related checkpoints in this study

Genes (46): HLA-DRA TNFSF18 CD96 PDCD1 CD209 CD47 ICOS HLA-DQA1 KIR2DL1 SIGLEC15 HLA-DMB IDO1 HLA-F TNFRSF18 CD86 HLA-B ICOSLG LAG3 CD24 TDO2 CD40 CD226 CD28 CD40LG KIR2DL3 BTN2A1 PVR KIR3DL2 HLA-C HLA-DPB1 HLA-A TNFSF9 HAVCR2 SIRPA TIGIT CD276 BTLA CTLA4 CD160 TNFRSF14 LGALS9 CD274 PDCD1LG2 CEACAM1 TNFSF14 HLA-DQB1
Column: 12885_2022_10103_MOESM3_ESM.xlsx-相关性-Pearson-Supplementary_Table_2_Correlation_statistics_between_CPSF3_and_immune_checkpoint-related_genes
Caption: an intersection of highly expressed APA regulators, poor prognostic significance, and positively correlated with CD**2**  Additional file 3: Supplementary Table 2. Correlation statistics between CPSF3 and immune checkpoint-related genes

Paper: PMC9520876
